Paper: PMC8466936
Source: Rummagene, which extracts columns of genes from supplementary tables. Genes are given as human symbols even where the study used another organism, and not in the table's order.

Column: 12929_2021_763_MOESM1_ESM.docx-0-Gene_symbol
Caption: of the read up to the first base with a quality of at least **1**  Additional file 1: Figure S1. p.Glu278fs mutation does not alter the dimerization property of CHIP. SH-SY5Y and BE2-M17 cells were transfected with CHIP wild-type (WT)-Myc and FLAG-tagged WT or mutant CHIP, including FLAG-CHIP WT, FLAG-CHIP p.Glu278fs, or FALG-CHIP Δ278-303 plasmid for 48 h. Immunoprecipitations were performed using an anti-FLAG antibody or an anti-Myc antibody. Immunoprecipitates were sequentially probed with anti-Myc (A) or anti-FLAG (B) antibodies in two different types of neuronal cell lines. Five percent of lysates used for immunoprecipitation were loaded as the inputs. IgG was served as an IP negative control
Genes (269): CCDC28B, MECP2, SGPL1, MYD88, SIL1, CEP120, SLC1A3, PEX6, MBD5, AARS1, TREM2, AGTPBP1, TMEM70, FOXRED1, TINF2, SETX, SLC1A2, LMNB2, CLRN1, MLC1, TDP2, ACO2, CIITA, FAS, PANK2, CHD2, PEX7, SLC17A5, SLC13A3, MPV17, SCYL1, PARS2, PCDH15, FTL, PET100, CEP78, LRPPRC, TPP1, AGRN, GBA2, PGAP2, AKT1, PDYN, FGF8, TMEM237, SLC19A2, GBE1, AMACR, GABRG2, SCN1B, PCNA, SACS, MME, TELO2, SARS1, ABCB7, CHAT, IFT54, PIBF1, SDHD, PGM3, LIPT1, CEP290, SCO1, SLC18A3, ALG6, TIMMDC1, ACOX2, ACADM, LYST, PDHA1, MED13L, PDX1, MECR, GBA1, PDP1, AARS2, PAFAH1B1, SLC13A5, ABHD5, CDH23, PARN, CLTC, CDC42, CLN8, SARDH, FLRT3, MTTP, ACAT1, PEX3, ACTL6B, FA2H, CIB2, GALT, SCO2, MAPK8IP3, CDKL5, AFG3L2, MPLKIP, SAMD9L, MRE11, TPRKB, PDGFB, MFSD8, CLCN2, CLN6, SCN2A, TMEM126B, TRAPPC6B, COA8, CCDC141, CEP41, PHYH, GCH1, FRMD4A, ALG11, TH, ADAR, ADPRS, ALDH5A1, MPZ, PEX14, GABRB2, PDGFRB, FXN, PEX12, FGF14, TMEM240, PDHX, MSTO1, SCN8A, FGF12, MAB21L1, ANO10, PCDH19, TREX1, ACD, MARS2, MEFV, MICOS13, CHP1, PEX16, CNTNAP2, CLN5, PEX26, SLC19A3, TERT, TMEM106B, CFAP43, MMADHC, LNPK, MKS1, TMEM107, ADGRV1, GABRA1, MPDU1, ADSL, GABRA5, PEX2, ADA2, AHDC1, TMEM231, COL13A1, FBXL4, SFXN4, FEZF1, LYRM7, TK2, TRNP1, ALDH18A1, TRAK1, PEX13, AHI1, AAAS, SDHB, MRPS22, FGF17, PEX11B, COA7, ABHD12, GABRB1, COG8, ABCA7, FASTKD2, TRAPPC11, TDP1, SDHA, TOP3A, COQ8A, FUS, TGM6, GCK, SLC12A3, SLC18A2, MICU1, FAT4, CEP104, PEX19, SDHC, COL18A1, TMEM138, FGFR1, PDE6D, SCN1A, SLC16A2, LMNB1, MTFMT, MAG, GCLC, FAM149B1, TGFB1, SDCCAG8, LMBRD1, CISD2, PDE8B, CLCN4, MCOLN1, COG5, FOXI1, SCN9A, CHCHD10, TMEM67, COG4, CHD7, CNKSR2, MTPAP, GABRD, TPK1, SDHAF1, CEP164, FLVCR1, FRMPD4, ANK1, FSHR, PGAP3, COQ2, PEX10, SLC20A2, PGK1, GABRB3, SCARB2, SLC25A1, MVK, CHAMP1, FAT2, SEC23B, GAMT, CCDC88C, GABRA2, PEX5, MAST1, TECPR2, ABCC8, PEX1, TRIO, MAN2B1, SCN3A, SIK1, MYO5A, ABCD1, PAK1, SEMA3A, TMEM216, ADGRG1, PAX6, ABCA5, PDZD7, FMR1, AIFM1

Column: 12929_2021_763_MOESM1_ESM.docx-0-Gene_symbol_1
Genes (271): SPRY4, MT-ND6, SMARCB1, HLA-DQB1, WDR19, PPP2R5D, SLC6A5, MT-ND5, GMPPA, CUL4B, ATAD3A, APTX, SLC35A1, MYORG, SLC6A1, PPP1R15B, DCC, UBE3A, SPAST, APC, NDUFB11, NDUFA2, ASPNAT, PNPLA8, TWNK, APP, PLD3, COX8A, ATP1A3, ATXN1, PNKP, GNAO1, GTPBP2, GMPPB, GJC2, PPT1, ATM, ARL3, TRPC3, SLC25A4, CTSD, NAXD, GPAA1, NDUFB3, GRM1, DCHS1, MT-ND1, PIGO, CXCR4, SLC2A1, PRODH, MT-ND4, HEPACAM, SLC25A22, GDAP2, PRKCG, CTBP1, NDUFAF1, DDB2, HLCS, NDUFS8, CWF19L1, CYFIP2, PRF1, MT-CYB, GSN, TUBB2B, DEGS1, APOB, HIKESHI, PIGT, HIBCH, GLB1, HARS1, ATP1A2, TSFM, NANS, ARSG, COX14, TUBA1A, GTF2E2, GOSR2, ATP8A2, NDUFA10, PIK3R5, NDUFS6, VPS13A, CSF1R, PMM2, WASHC5, ARL13B, HESX1, PIGW, PIGG, GJA1, HERC1, SLC46A1, MYO7A, SMPD1, SNAP25, MT-CO1, SOX10, PMPCB, WARS2, DBT, ASS1, GJB1, VRK1, USH2A, SLC52A3, ARMC9, DGUOK, SLC6A19, CP, CSTB, GLRA1, COX6B1, MT-CO3, PIK3CA, NAGS, UROC1, HCN1, TTR, CSPP1, ATP6V1A, SPART, ATP6V0A2, CPS1, VPS13D, GRID2, DCX, PRNP, SMAD4, HMGCL, SLC39A4, POLR3A, SLC9A6, COX20, DARS2, SNX14, GSS, DAB1, TTC19, HLA-B, NDUFAF3, ATN1, NDUFS2, NDUFA1, GTF2H5, MT-CO2, AP1S2, SNAP29, ARSA, ATCAY, PRICKLE1, VAMP1, PRDM8, SLC52A2, GRIN2D, TTBK2, USH1C, GFAP, ATPAF2, GPHN, ARCN1, MYO9A, CPLANE1, NDUFA13, ATG5, NDUFAF2, TUBB3, NAXE, GLRX5, ARV1, PPP2R2B, PMPCA, PNP, POLR3B, PMP22, NDUFS4, CYP7B1, TUBB4A, CYP27A1, CTSF, AP3B2, TUBB, SPG11, SLC25A15, ATP13A2, PIGL, SLC9A1, VLDLR, HNRNPH2, MT-ND4L, PIGP, SLC5A7, PIGV, CTC1, GLRB, VCP, SPTBN2, PLP1, VHL, POLR1C, GRN, NDUFA12, NDUFS3, PLA2G6, UQCRQ, ARX, GPI, NDUFA11, HEXB, DHDDS, WDR11, SLC25A42, POLG2, SLC30A10, ASL, NDUFB9, TRNT1, AP5Z1, SLC4A1, CRAT, ATP6AP2, PIGQ, POU3F4, VARS2, NDUFA9, USH1G, SPTB, UBA5, NDUFAF6, ANOS1, COX15, PPP3CA, SPR, UCHL1, DEAF1, AP2M1, ATP2B3, CTDP1, NDUFB8, HACE1, MT-ATP6, TTPA, COX10, SLC26A4, PIGS, ATAD1, UBAP1, NDUFS1, NDUFAF5, GLS, PNPLA6, NDUFA6, SLC30A9, NADK2, SPG7, PIGY, SLC6A8, NDUFAF4, SNAI2, UBTF, VWA3B, NDUFS7, SPTA1, MT-ND2, SLC25A46, POLG, CTNNA2

Column: 12929_2021_763_MOESM1_ESM.docx-0-Gene_symbol_2
Genes (251): DOCK3, TANGO2, ERCC4, KCNC1, C19orf12, ATXN3, STN1, IRF2BPL, TCTN2, TBCD, STX1B, EBF3, RAB11B, RFT1, DUSP6, ST3GAL5, DNAJC19, RORA, KLLN, CACNB4, FERRY3, ERCC5, KCNJ11, LAGE3, NPHP4, OGDH, DHX30, PSEN1, KIF1A, RFC1, SYT14, BCS1L, WDR26, RAD50, PTRH2, ECHS1, PSEN2, SZT2, CACNA1G, TCN2, INPP5K, XPC, IL23R, NHLRC1, DLAT, EEF1A2, ATXN8, PTPN22, DHFR, OPA1, STAT3, B4GALNT1, SUCLA2, RNASEH1, NPHP3, TARS1, TAT, KIF1C, NKX2-1, NEXMIF, BEAN1, HS6ST1, ROGDI, WDR81, INS, RIPK4, TARDBP, NPC1, NSD2, EEF2, XRCC1, ELOVL4, DMXL2, RTEL1, DYRK1A, PROK2, KIF5A, YME1L1, CAMTA1, PUM1, ATXN2, HTRA1, CASK, WWOX, BBS1, ERCC2, MTRFR, RFXAP, INVS, NOL3, NR5A1, DNASE1L3, RFX5, IL17RD, BOLA3, NPHP1, SUMF1, TBC1D23, NR4A2, RPIA, SYNJ1, ATXN7, ZNF142, ELP1, TCF4, NUS1, BCKDHA, CAV1, ERMARD, CACNA1A, BNC1, DNAJC3, OTC, NKX6-2, NONO, PYCR2, SYT1, KCNC3, REPS1, NGLY1, ZNF423, RPGRIP1L, KCNB1, PSMC3IP, WDR73, ZFYVE26, OPA3, ETHE1, DNM1, TCF20, CACNA1B, KIF7, SQSTM1, NF2, IFT140, ERCC6, EPM2A, NEUROD2, DNM1L, ATXN10, SUCLG1, TCTN1, DLD, BTD, LAMA1, RFXANK, CA8, RARS1, C4A, SYNE1, ELOVL5, KIF1B, NEFL, ITPR1, KCND3, KCTD7, SRD5A3, PTS, HTT, CACNA2D2, BCKDHB, NUP214, AUH, NTRK2, TACO1, KISS1R, SYNGAP1, NEU1, IQCB1, DPM1, IL10, ZBTB11, WHRN, PRRT2, OXR1, RUBCN, EPB42, KCNA1, TCTN3, SUFU, OPHN1, RRM2B, XPA, TAF1, NFASC, PRPS1, NUP107, HSD17B4, TBCE, HYLS1, KCNA2, EPRS1, NDUFV2, KIAA0753, YWHAG, KCNJ10, TBP, CC2D2A, KIT, NPC2, STAT4, ELN, ITM2B, EIF2S3, TBK1, ERCC8, NECAP1, STXBP1, SUOX, NUP62, KATNIP, BMP15, C9orf72, RNASET2, BRAT1, INPP5E, DNAJC5, WFS1, BSCL2, STUB1, RNF216, SYT2, EDNRB, ERCC3, XRCC4, RNF113A, ESPN, DNAJC6, NSMF, KIAA0586, B9D1, NUBPL, RTN2, DKC1, PSAP, RNF168, RPL10, OFD1, TACR3, LETM1, RTN4IP1, DNMT1, NOP56, PTEN, OTUD6B, PROKR2, NDUFV1, NFIX, SURF1, NOTCH2NLC, CAPN1

Column: 12929_2021_763_MOESM1_ESM.docx-3-Gene
Genes (14): UBE2D2, UBE2N, UBE2E1, UBE2V1, UBE2E2, UBE2D4, UBE2W, UBE2V2, UBE2L3, UBE2D3, UBE2Q1, UBE2E3, UBE2D1, UBE2M
